Paper: PMC10944505
Source: Rummagene, which extracts columns of genes from supplementary tables. Genes are given as human symbols even where the study used another organism, and not in the table's order.

Column: 41598_2024_Article_56970.nxml-Table_1-Gene
Genes (5): FOXO1 ESR2 ESR1 GAPDH IL6
